Paper: PMC5940699
Source: Rummagene, which extracts columns of genes from supplementary tables. Genes are given as human symbols even where the study used another organism, and not in the table's order.

Column: 41598_2018_25071_MOESM1_ESM.docx-1-GENE
Caption: we found 424 SNPs potentially implicated (the complete list is given in Supplementary Table **S2a**)  Supplementary tables and figures
Genes (201): TTR, BID, PPFIA1, FBXL4, CGRRF1, DYRK4, EGFL8, PYHIN1, SEL1L2, RAP1GAP, DDX47, GFAP, GCNT7, UTP3, GIPC3, SRPK1, ATAD5, IL17RA, XPNPEP1, EPHX2, HRG, NAGS, RTKN, TAP2, FMNL1, SLC36A3, ZBED3, TRAPPC8, TMEM82, REEP3, PHF21B, ZNF518A, PARD3B, SCLY, ABITRAM, LOXL4, JAG2, VWCE, DSG2, MOGS, LDLRAD2, PAMR1, ATF5, PF4, LAMA3, GSDMA, SLAMF9, HRC, HSD17B8, QKI, FCGR2B, NUP50, KCNK1, CALR, RTN4, FRMPD2, GLP2R, BMS1, FBLN7, POLL, PLXNC1, ERFE, FREM1, SEC31B, ARHGAP8, R3HDML, TMEM132A, SP140, MS4A10, RRP12, PROKR2, XYLB, NOB1, LRRIQ3, RPL5, MYLK3, DDX10, BRDT, SPTA1, SPATA31E1, SYNE3, R3HCC1L, KIF20B, PNPLA1, TOGARAM1, ZBTB40, ITGA9, HSPG2, MANSC4, UGT1A5, SLC22A13, TPRKB, EFCAB11, SP140L, FRAS1, NPHS1, TARBP1, KAZALD1, MYH13, ATP10B, IFIT5, MUC6, MRPS35, NUDT14, DLEC1, ENTPD7, AHNAK2, MICAL3, PANK1, MYT1, PKHD1L1, AKAP13, MYH8, GZF1, AOC1, DSC1, TNIP1, UMODL1, GAB4, COL11A2, TNXB, IRGM, RBBP8, PLA2G10, ANKRD30B, PTPN21, BTBD7, NIBAN3, MAP3K14, IGSF5, EMILIN3, MS4A18, SHANK2, KCNK15, TMC2, SNAPC1, MUC16, IKBIP, SLIT3, MAP1S, FCSK, STT3A, MUC3A, ZSCAN2, EIF3F, WDR46, FAM170B, CASS4, LAMA5, SLC4A1, LTN1, GOLGA6B, ADGRD2, LRRC37A3, LIPA, CCDC88A, KCMF1, PRR23A, DSC2, SPOCD1, ANKRD2, MS4A12, PYROXD2, NCR2, ZHX3, CDK5RAP1, CLEC4E, FETUB, ARID5B, COQ3, BLTP3A, CRHBP, SLC26A8, PDE1C, DDRGK1, SEMA4G, ETV7, LZTS2, PRSS54, BLNK, TCEA3, SH2D2A, GOLGA2, A2ML1, JMJD1C, GGT6, FASTKD5, ATF6B, HPS1, LAMA1, GPATCH8, HMGN5, ALMS1, FHAD1, ARMCX4, DOK1, AGGF1, WDFY4, WDR54, PLXDC1, ZNF624

Column: 41598_2018_25071_MOESM1_ESM.docx-3-Symbol_of_gene
Caption: we found 424 SNPs potentially implicated (the complete list is given in Supplementary Table **S2a**)  Supplementary tables and figures
Genes (39): FRAS1, SPTA1, SLC4A1, SP140, PSMA1, HSPG2, DDX47, SRPK1, FCGR2B, PF4, MOGS, BID, FETUB, LAMA3, MICAL3, TARBP1, SLIT3, TCEA3, STT3A, TMEM132A, EIF3F, DOK1, MYH13, LAMA1, DSC1, LIPA, HPS1, TTR, DDX10, MYH8, ZNF518A, R3HDML, PLA2G10, UMODL1, TNIP1, RPL5, LAMA5, IRGM, CALR

Column: 41598_2018_25071_MOESM1_ESM.docx-4-Symbol_of_gene
Caption: we found 424 SNPs potentially implicated (the complete list is given in Supplementary Table **S2a**)  Supplementary tables and figures
Genes (11): BLNK, MS4A10, TAP2, NCR2, ATF6B, SH2D2A, IRGM, ETV7, FCGR2B, PYHIN1, BLTP3A

Column: 41598_2018_25071_MOESM1_ESM.docx-5-Gene
Caption: we found 424 SNPs potentially implicated (the complete list is given in Supplementary Table **S2a**)  Supplementary tables and figures
Genes (17): SLC36A3, SPTA1, DSC1, GIPC3, KCNK1, ATP10B, DDX10, FETUB, SEL1L2, LAMA1, ARHGAP8, MOGS, ZHX3, PHF21B, CASS4, DSC2, GZF1
